Paper: PMC8379611
Source: Rummagene, which extracts columns of genes from supplementary tables. Genes are given as human symbols even where the study used another organism, and not in the table's order.

Column: mmc1.xlsx-Abbreviation-Name
Genes (10): TYMP, PINK1, RRM2B, POLG, FXN, MPV17, TK2, SUCLG1, SUCLA2, DGUOK
